Source: Rummagene, which extracts columns of genes from supplementary tables. Genes are given as human symbols even where the study used another organism, and not in the table's order.

Genes (7): CSNK1G2, DVL1, DVL2, DVL3, GSK3B, PPP2CA, PPP2CB
Column: 41467_2022_28724_MOESM6_ESM.xlsx-Fig_4L-Unnamed_0

Paper: PMC8885657
